Paper: PMC7661639
Gene lists read by software from the paper's tables and supplementary files (Rummagene). Names were converted to human gene symbols, whatever the organism studied; row order is not kept.

Column: Table_1.docx-0-Nearest_gene
Caption: validated by Mahajan et al. (2018). The full list of SNPs is summarized in **Supplementary Table 1**  Click here for additional data file
Genes (44): ABO, ANKH, BDNF, BTN2A1, CDKAL1, CDKN1B, CDKN2A, CDKN2B, CXCL12, DUSP9, FTO, GCKR, GNPDA2, HNF1A, IRS2, IRX1, LDLR, LPA, MC4R, MRAS, MRPS30, MRPS6, NEUROG3, PATJ, PCSK9, PHACTR1, PLPP3, POC5, PPARG, PTPRD, QSER1, RREB1, SCD5, SDHAF4, SEC16B, SH2B3, SLC30A8, SRR, TCF7L2, TMEM163, TOMM40, WDR12, WSCD2, ZPR1

Column: fnagi-12-580633.nxml--Unnamed_0
Caption: be significantly correlated with FDG-PET brain metabolism in healthy adults and probable AD patients (**Table 2**)  Correlation between type 2 diabetes risk genes and brain standardized values (SUVR) uptakeTOMM40ANKHDUSP9MRPS30MRASLPATCF7L2CDKN1BPPAP2BGCKRMRPS6SRRSCD5PTPRDBDNF
Genes (15): ANKH, BDNF, CDKN1B, DUSP9, GCKR, LPA, MRAS, MRPS30, MRPS6, PLPP3, PTPRD, SCD5, SRR, TCF7L2, TOMM40
